Paper: PMC12638058
Source: Rummagene, which extracts columns of genes from supplementary tables. Genes are given as human symbols even where the study used another organism, and not in the table's order.

Column: izaf214.nxml-Table_3-Unnamed_0
Genes (8): IFNGR2, IFNW1, IFNG, IFNL1, IFNAR1, IFNL2, IFNLR1, IFNGR1

Column: izaf214.nxml-Table_4-Unnamed_0
Genes (42): TNC, LGALS9, CD5, VCAM1, FAS, EFNA4, CD27, CD274, MANSC1, CCL7, CD74, CCL20, IL19, OSM, IL10, PRSS8, TFF3, IL2RA, NECTIN4, TNFRSF9, IL1R1, PRG2, RNASET2, MMP9, IL18R1, FCAR, ITGAV, IL10RB, IL22, CCL11, CD79B, TNFRSF1A, TNFRSF14, NOS2, IL6, TNFRSF6B, EFNA1, SLAMF8, PRG3, REG4, IL12B, PDCD1

Column: izaf214.nxml-Table_4-Unnamed_3
Genes (35): TNC, ERN1, TNFRSF1A, PRG2, IL18R1, ITGAV, CD5, PRG3, BORCS5, RNASET2, TNFRSF9, IL19, SETD1A, UBASH3A, SLAMF8, CD27, IL2RA, ADAM30, ACTA2, PDCD1, MMP9, IL10RB, IL22, JAK2, IL1R1, OSM, IL10, TNFRSF14, CCL11, CCL7, IL12B, LGALS9, CCL20, TNFRSF6B, NOS2

Column: izaf214_supplementary_data.pdf-0-Unnamed_0
Genes (9): CD79B, CCDC50, IFI44L, IFI44, MX1, HERC5, IFIT1, LEF1, ANKRD55

Column: izaf214_supplementary_data.pdf-1-ANKRD55
Genes (5): CCDC50, PDLIM7, LEF1, VCAM1, LPP

Column: izaf214_supplementary_data.pdf-2-CCDC50
Genes (6): LEF1, CCDC50, ANKRD55, PDLIM7, LPP, VCAM1
